Gene lists read by software from the paper's tables and supplementary files (Rummagene). Names were converted to human gene symbols, whatever the organism studied; row order is not kept.

Genes (20): RACGAP1, KIF18B, KIF4A, SGO1, CENPF, FN1, NAA10, KAT2B, KIF14, BUB1, XRCC2, TPX2, BUB1B, EZH2, PLK4, NCAPH, TTK, SERPINE1, SPARC, KIF15
Column: 13287_2021_Article_2521.nxml--Genes
Caption: database (http://www.gdc.cancer.gov), and the gastric cancer mRNA expression-based stemness index (mRNAsi) was also reported [10–1**2**]  Human gastric cancer-related genesBUB1BUB1BNCAPHKIF14KIF15KIF18BKIF4ARACGAP1RAD-54LTPX2CENPFTTKSGOPLK4XRCC2ClorfI2FN1SERPINE1SPARCMLLsARD1AEZH2PCAFUTX (KDM6A)

Paper: PMC8420044
